Paper: PMC9743681
Gene lists read by software from the paper's tables and supplementary files (Rummagene). Names were converted to human gene symbols, whatever the organism studied; row order is not kept.

Column: 12974_2022_Article_2663.pdf-5-Receptors
Genes (6): CD209, CLEC12A, CLEC4A, CLEC9A, NR3C2, TLR9
